Gene lists read by software from the paper's tables and supplementary files (Rummagene). Names were converted to human gene symbols, whatever the organism studied; row order is not kept.

Genes (84): PVALB, NR4A2, SATB2, S100B, GLRA3, PBX3, TTR, NRXN3, LIMS2, GRIN1, ALDH1L1, OLIG2, TLE4, GRM1, FAM107A, FOXA2, ERBB4, SNTG1, GRIK1, EOMES, AQP4, UNC5C, SOX5, GRIA2, DLG2, BCL11B, SLC17A7, DLG4, IL1RAPL2, MOXD1, LEF1, NKX2-1, MBP, OTX1, RORB, FOXP2, SHANK3, LAMP5, RPL13, HOPX, AUTS2, GLI3, SEMA3C, RPS19, CACNA2D3, PDZRN3, PROX1, LIFR, SYP, TNC, RELN, HOMER1, PCDH15, CAMK2A, PTPRZ1, PGK1, NRG1, GAD2, GRIN2A, SLC6A4, NRF1, HTR2C, RPL7, GAD1, PAX6, NECAB1, PAX2, SNAP25, PTN, ADGRL3, ISL1, RPL13A, CUX1, GPHN, HMGA2, NRP2, TH, GFAP, ETV1, SORCS2, FEZF2, TBR1, IL6ST, GRM7
Column: mmc4.xls-Supplementary_Methods_S1-Unnamed_1
Caption: See **Methods S1**  Methods S1. List of probes used for Molecular Cartography, related to STAR MethodsTable containing the gene names, ENSEMBL IDs and Resolve Catalogue numbers for the Oligonucleotide probes used for gene targeting studies of Molecular Cartography, related to STAR Methods

Genes (98): HTR2C, OTX1, NKX2-1, AUTS2, TNC, GRIN1, RPS19, CLDN11, TLE4, RPL13A, GRIN2A, S100B, GRIK1, FOXG1, SLC17A7, BCL11B, OLIG1, SORCS2, CACNA2D3, FEZF2, SNAP25, GRIN2B, NR4A2, GLI3, GORASP2, GPHN, SATB2, SOX2, ADAMTS19, NRP2, FZD9, NRXN3, HOMER1, NECAB1, SYP, GAD2, DLG4, IL6ST, TTR, IL1RAPL2, PROX1, CUX2, GRM1, RORB, GAD1, MBP, HOPX, GFAP, SLC6A4, PAX2, SIX3, PVALB, RPL13, PAX6, SOX5, FAM107A, TBR1, SHANK3, UNC5C, LAMP5, PTN, OLIG2, TH, CAMK2A, LIMS2, CUX1, RPL7, LIFR, HMGA2, ERBB4, MOXD1, RAB3B, SLC6A3, SEMA3C, ADGRL3, RELN, DLG2, FOXA2, NRG1, PBX3, SST, ISL1, GRIA2, FOXP2, EOMES, PCDH15, LEF1, SNTG1, GRM7, GLRA3, PTPRZ1, AQP4, ETV1, PDZRN3, NRF1, TPH2, ALDH1L1, PGK1
Column: mmc4.xls-Supplementary_Methods_S1-Unnamed_2

Paper: PMC10765088
